Source: Rummagene, which extracts columns of genes from supplementary tables. Genes are given as human symbols even where the study used another organism, and not in the table's order.

Genes (8): SETD2, DOT1L, KAT6B, PBRM1, BRD3, ARID1A, ARID2, ARID1B
Column: cancers-09-00072.nxml--Lung_Cancer
Caption: Large-scale genomic studies have identified recurrent alterations of epigenetic regulators in lung cancer (**Table 2**)  Mutations in epigenetic regulators in lung cancers. ADC: Adenocarcinoma; SC: Squamous cell carcinomaSCLCKAT3B/EP300KAT6BKMT2D/MLL2KDM6A/UTXPBRM1ARID1AARID1BNSCLCSETD2DOT1LARID2SMARCA4/BRG1BRD3

Paper: PMC5532608
